Paper: PMC3689291
Gene lists read by software from the paper's tables and supplementary files (Rummagene). Names were converted to human gene symbols, whatever the organism studied; row order is not kept.

Column: v1.xml-Table_5-Target
Genes (5): CD274, CTLA4, EGF, MUC1, TLR9
